Source: Rummagene, which extracts columns of genes from supplementary tables. Genes are given as human symbols even where the study used another organism, and not in the table's order.

Genes (1399): A2ML1 AACS AAGAB AARS1 AASS ABAT ABCA13 ABCC11 ABCC12 ABCF2 ABHD14A ABHD14B ABHD16B ABHD17B ABHD17C ABHD3 ABT1 ACADM ACADSB ACAT2 ACKR5 ACO2 ACOX1 ACSM6 ACSS2 ACTL7B ACTR5 ACTR8 ADAM2 ADAM32 ADAMTSL1 ADCYAP1 ADPRM ADRB2 AFF4 AFG2B AFG3L2 AGA AGPAT1 AGTPBP1 AGXT AHI1 AIDA AIF1L AK4 AK5 AK6 AK8 ALDH1A3 ALDH4A1 ALDH7A1 ALDH9A1 ALKBH7 ALOX12B ALX4 AMELY ANAPC13 ANHX ANKRA2 ANKRD13B ANKRD18A ANKRD27 ANKRD30A ANKRD7 ANKS4B ANP32A ANXA7 AP1AR AP3M2 APELA APLP2 APOA2 APOA5 APOO APPBP2 APPL2 AQP11 ARFGEF2 ARG2 ARHGAP11A-SCG5 ARHGAP6 ARID5B ARMCX3 ARPC4-TTLL3 ARTN ASAH1 ASB15 ASCL1 ASH2L ASPHD1 ATG10 ATOH1 ATP1B3 ATP5F1A ATP5F1B ATP5F1C ATP5F1D ATP5MC3 ATP5PO ATP6V1H ATRN ATXN7 AUH AWAT1 B4GALNT2 B4GALT7 BAG4 BASP1 BBC3 BCAM BCAS2 BCKDHA BCKDHB BCL2L11 BCL2L13 BEAN1 BICDL1 BICRAL BLID BLTP2 BLTP3B BLVRB BPIFC BRAF BRF2 BRK1 BSN BTBD2 BTD BZW1 C11orf58 C11orf97 C12orf56 C15orf61 C16orf46 C16orf95 C17orf100 C1GALT1C1 C1QBP C1orf122 C2orf42 C2orf76 C3orf52 C5orf15 C5orf24 C6orf118 C6orf132 C6orf15 C6orf89 CAB39 CABCOCO1 CABP2 CALML5 CAMK2N2 CAMKMT CAMKV CAMLG CAPNS1 CAPSL CASC3 CASZ1 CATSPER3 CATSPERH CBFA2T2 CCDC125 CCDC13 CCDC179 CCDC180 CCDC182 CCDC186 CCDC24 CCDC7 CCL1 CCL25 CCZ1B CD276 CDC123 CDC42BPA CDC5L CDH1 CDHR3 CDHR4 CDK17 CDK19 CDK7 CDKL3 CDY2A CDYL CDYL2 CEACAM19 CEACAM20 CEACAM8 CECR2 CELA3A CELA3B CENPS-CORT CEP104 CEP41 CEP76 CES3 CFAP107 CFAP141 CFAP52 CFAP53 CFAP97D1 CGA CHCHD3 CHCHD4 CHIT1 CHP1 CHPF CHST10 CHST5 CHST8 CIAPIN1 CIB1 CIB3 CIMIP3 CKMT1A CKMT1B CLCA1 CLDN23 CLEC18B CLPTM1 CLPX CLRN1 CLSTN1 CLUH CMBL CMPK1 CMTM4 CNBD2 CNDP2 CNOT4 CNPPD1 CNTNAP2 COG3 COL6A5 COLEC12 COMT COPB1 COPE COPG2 COPS2 COPS3 COPS7A COQ10B COQ8A COX18 COX5A COX7B CPD CPEB3 CPNE1 CPT1A CRADD CREG2 CRELD1 CRELD2 CRX CRYBA2 CRYL1 CSE1L CSGALNACT1 CSMD1 CSNK1G3 CSRP3 CTBS CTH CTNNAL1 CTXN3 CUEDC2 CUL7 CYFIP1 CYFIP2 CYP3A7-CYP3A51P CYP4F11 CYP4X1 CYREN CYRIB DARS1 DAZ1 DBH DBT DCAF11 DCAF16 DCAF17 DCDC2 DCT DCTN4 DDRGK1 DDX10 DDX27 DDX46 DELE1 DEMA1 DENND10 DENND11 DENND1C DEPTOR DERL2 DET1 DFFB DGCR2 DHFR2 DHRS13 DHRS7B DHX33 DIRAS1 DISP3 DLAT DLGAP2 DLX2 DMRT3 DMRTA1 DMXL1 DNAAF10 DNAH8 DNAH9 DNAJA1 DNAJA2 DNAJA4 DNAJB1 DNAJB2 DNAJC1 DNAJC28 DNAJC6 DOHH DPH1 DPH5 DPY19L2 DPY19L4 DRG1 DSG1 DTWD2 DYDC2 DYNLL2 DYNLRB2 EAPP ECD ECH1 ECSIT EDARADD EDC3 EEF1A1 EEF1AKMT3 EEF2 EEPD1 EIF1 EIF1AX EIF2AK4 EIF2B3 EIF3H EIF3L EIF4A1 EIF4A2 EIF5AL1 ELAC2 ELFN2 ELK4 ELP1 ELP2 EMB EMC4 EMC6 EMC7 EMX1 ENDOG ENDOV ENKUR ENO4 ENOX1 ENPP4 ENPP5 ENTPD5 ENTREP2 EPB41 ERCC1 ERCC2 EREG ERGIC3 ERI1 ERICH1 ERICH6 ERLEC1 ERLIN2 ERMAP ERMP1 ETF1 ETFA ETFDH ETNPPL EXOC2 EXOSC6 F3 FABP4 FABP9 FAHD2A FAM114A2 FAM117B FAM120A FAM120AOS FAM13C FAM161A FAM170B FAM174A FAM180B FAM184B FAM219B FAM241A FAN1 FANCC FANCD2OS FAT1 FBXL14 FBXO15 FBXO22 FBXO25 FBXO36 FBXO4 FDFT1 FDX1 FECH FEV FEZF1 FGF8 FKBP11 FMC1 FNDC9 FNIP1 FNTA FOXB1 FOXN4 FOXP1 FRG2C FRMD4B FRMPD2 FUBP1 FURIN FXYD4 GABRA3 GABRG3 GADD45GIP1 GALNT1 GALNT11 GAST GATA2 GATA4 GATD3 GBX1 GC GCC1 GCSH GDPD1 GEMIN5 GET1 GET3 GFM2 GGT7 GHITM GHRH GK2 GLMN GLP2R GLRX3 GMCL2 GMNC GNB1 GNB4 GOLGA7 GOLGA8B GOLM1 GOLM2 GOLPH3 GOT2 GPAT4 GPI GPR149 GPR158 GPR176 GPR37 GRAMD2B GREB1 GRHPR GRID2 GRM5 GSC2 GSE1 GSR GSS GTF2H2 GTF2H2C GTSF1L GYS1 H2BC12L H2BC14 H3C4 H3Y1 H4C1 H4C11 H4C12 HACL1 HADHA HADHB HARS1 HCN1 HCN2 HDAC3 HDHD2 HDLBP HGSNAT HIGD2B HINT3 HMBS HMGCL HMGCR HNRNPA0 HNRNPA1 HNRNPM HOOK3 HPS6 HRH4 HS3ST2 HS6ST3 HSBP1 HSCB HSDL2 HSPA13 HSPA4 HSPA5 HSPA8 HTR6 HTT HYOU1 IBTK ICE2 ICMT IER3IP1 IFITM5 IFT74 IGFBP2 IGIP IGSF23 IL1R1 IL3RA ILDR1 IMMT IMP3 IMP4 IMPACT IMPDH1 IMPG1 INCA1 ING4 INHBB INPP5J INSIG1 INSL6 INTS14 IQGAP2 IRX1 IVD IZUMO3 KALRN KARS1 KAT14 KAT6A KCNA4 KCNJ2 KCNJ6 KCNRG KCTD18 KDELR1 KDSR KIF1B KIF21A KIF27 KIF5C KIR2DL1 KLHL1 KLHL26 KLHL3 KLHL40 KLK12 KLK14 KLK3 KLLN KNG1 KRABD2 KREMEN2 KRT24 KRTAP5-8 KYAT3 LAMP2 LBX1 LCE1E LCMT2 LCN9 LDHAL6B LDHD LEAP2 LGALS8 LIAT1 LIMS3 LMAN1 LMNTD1 LMOD2 LNX2 LOC101927345 LOC102723502 LOC102723532 LOC102724197 LOC102724250 LOC102724652 LOC105376335 LOC112267968 LOC112694756 LONRF1 LOXHD1 LPCAT1 LRCH3 LRP11 LRPAP1 LRRC23 LRRC28 LRRC73 LRRC75A LRRC8B LRRTM4 LRTM1 LSM1 LSM2 LSS LY6G5C LYG2 LYPD6 LYPD8 LYRM4 LZIC MACROH2A1 MAFF MAGEA2 MAGEA6 MAGEF1 MAGEL2 MAGI1 MAGIX MAN1B1 MAP2 MAP2K1 MAP2K4 MAP2K5 MAPDA MAPK4 MAPK8IP1 MAPK8IP2 MAPRE1 MARVELD3 MATK MATR3 MBLAC1 MBNL3 MBP MBTPS2 MC1R MCCC2 MCMBP MCU MDH1 ME2 MED14 MED16 MED31 METTL8 MFHAS1 MICOS10 MICU1 MICU2 MIMS2 MINDY2 MINDY4 MINDY4B MINPP1 MISO1 MKLN1 MKNK2 MKRN3 MMADHC MMP8 MON1B MORF4L2 MOSPD2 MPC1 MPC1L MPDU1 MPI MRFAP1 MRPL35 MRPL4 MRPL49 MRPS11 MRPS28 MT4 MTAP MTCH2 MTMR6 MTMR9 MUC2 MUC22 MUC6 MYB MYBBP1A MYH10 MYL2 MYO1D MYO1E MYO1H MYO5B MZT1 NAA35 NAA38 NAALADL2 NAIF1 NANP NANS NAP1L2 NAPA NAPG NARS1 NBN NBPF1 NBPF3 NCALD NCBP1 NCK1 NDFIP1 NDRG3 NDST4 NDUFA1 NDUFA5 NDUFA9 NDUFAF1 NDUFAF2 NDUFAF6 NDUFB2 NDUFB6 NDUFS1 NECAP1 NEDD8 NEIL2 NEUROG3 NFS1 NGEF NIPA2 NIPAL2 NIPSNAP3A NKX2-2 NKX2-3 NKX6-1 NKX6-2 NKX6-3 NLN NLRP10 NLRP2 NMS NOMO2 NOP10 NPHP4 NPHS1 NPHS2 NPIPA1 NPTXR NQO2 NR1I3 NRAP NRG4 NSD3 NT5C1B NUDC NUTM2B NWD1 OARD1 OC90 OCM OGDH OLFM2 OLIG2 ONECUT2 OPN5 OPRK1 OR10D3 OR1J1 OR1J2 OR1J4 OR1Q1 OR2AE1 OR2B2 OR2S2 OR2T33 OR3A1 OR4K1 OR4K14 OR4K2 OR4N2 OR4N4C OR51A2 OR51D1 OR51G2 OR51M1 OR51Q1 OR52A5 OR52B6 OR52D1 OR52J3 OR52M1 OR52W1 OR5B12 OR5K1 OR6B1 OR6J1 OR8A1 OR8B3 OR8D1 OR8G1 OR9A4 ORAI3 OSTN OTOP1 OTULINL OVOL1 OXCT1 PABPC1L2A PABPC1L2B PADI6 PAIP2 PANK1 PARD6A PARP11 PARP4 PARP8 PAX1 PCBD2 PCCA PCCB PCDH1 PCDHA10 PCDHA13 PCDHA2 PCDHA3 PCDHA4 PCDHA5 PCDHA7 PCDHA8 PCDHA9 PCDHB1 PCDHB3 PCDHB5 PCDHB6 PCDHB9 PCDHGA7 PCDHGB1 PCDHGB4 PCDHGB5 PCMTD1 PCNP PCSK1N PDE4B PDF PDIA3 PDP2 PDSS2 PDX1 PES1 PET117 PEX11A PEX19 PF4 PGBD3 PGBD4 PGD PGGT1B PGM3 PHAF1 PHAX PHETA2 PHEX PHF20 PHF7 PHLDB3 PHLPP1 PHYH PI15 PI4KA PIGK PIGL PIGN PIGZ PIH1D1 PIK3R2 PIN1 PINX1 PIRT PITHD1 PITPNA PKD2L2 PKP2 PKP4 PLA2G4F PLA2R1 PLAA PLEKHB1 PLET1 PLPBP PLPP4 PLPP5 PLPP6 PMAIP1 PMFBP1 PNP PNPLA4 PNRC2 POLA1 POLB POLDIP3 POLR1E POLR2D POLR3C POLR3F POMK POTEB POTEB3 POTEC POTED POTEE POTEG POTEH POTEI POTEJ POTEM POU4F2 PPCDC PPDPFL PPIG PPIP5K1 PPL PPP1R21 PPP1R2B PPP1R2C PPP1R37 PPP2CA PPP2R1A PPP2R3B PPP2R5D PPP3R2 PPP6C PPP6R2 PRAMEF12 PRAMEF7 PRDX2 PRDX3 PRIM2 PRKAG2 PRPS2 PRPSAP2 PRSS33 PSCA PSD3 PSMA4 PSMD13 PSMG1 PTGFR PTGR3 PTP4A1 PTPRD PTPRN2 PURA PWP2 PWWP2A PXMP2 PXYLP1 R3HDM1 RAB11A RAB11FIP1 RAB11FIP5 RAB13 RAB27A RAB27B RAB6D RABEPK RABGGTA RAD21 RAD23B RAD50 RAG2 RALBP1 RALGAPB RANBP3L RAP1GDS1 RAPGEF2 RAPGEF6 RASSF3 RAX RBAK-RBAKDN RBBP9 RBM12 RBM27 RBM39 RCL1 RCN2 RCVRN RD3 RDH11 RDH8 REEP5 REG3A RELL2 RERE RFK RFX3 RGPD3 RGPD4 RGS10 RGS20 RHAG RHPN2 RIDA RIMS2 RIOK3 RMND1 RNF103-CHMP3 RNF114 RNF14 RNF141 RNF170 RNF215 ROPN1 RPAIN RPAP1 RPL26 RPL34 RPL4 RPL5 RPLP1 RPP21 RPRD1A RPS12 RPS17 RPS23 RPS25 RPS6KA2 RPS6KA3 RPUSD2 RPUSD3 RRM2B RSAD1 RSPH3 RSPO4 RTBDN RTCB RTF2 RTL6 RTN1 RWDD2A S100G SAAL1 SAE1 SAGE1 SAP30L SARAF SARDH SATB2 SAXO1 SCAMP1 SCAMP2 SCG3 SCG5 SCGB1C2 SCGB2B2 SCNM1 SCO1 SCRT2 SDF4 SDHB SDK2 SDR42E1 SEC11C SEC14L2 SEC22B SEC22C SEC23B SEC24B SEC62 SELENON SELENOT SEMA3D SENP8 SERGEF SERHL2 SERPINB10 SERPINB12 SERPINB2 SESN3 SEZ6L2 SFTPB SH2D4A SH3RF1 SHROOM2 SI SIAE SIDT2 SIRAL2 SIX1 SIX5 SIX6 SLC12A2 SLC12A5 SLC12A7 SLC16A9 SLC1A4 SLC22A13 SLC22A5 SLC23A1 SLC24A5 SLC25A21 SLC25A3 SLC25A35 SLC25A5 SLC27A2 SLC30A4 SLC30A5 SLC30A8 SLC31A2 SLC35A5 SLC36A1 SLC36A3 SLC39A11 SLC39A6 SLC44A5 SLC4A1 SLC4A4 SLC4A9 SLC67A2 SLC71A1 SLC7A2 SLC9A8 SLC9B1 SLC9C1 SLC9C2 SLC9D1 SLCO1A2 SLTM SLURP1 SMIM13 SMIM21 SMIM26 SMIM7 SMN1 SMPD2 SMS SNAP23 SNAPC2 SNTA1 SNTN SNUPN SOD1 SOHLH2 SPACA9 SPAG1 SPATA2 SPATS1 SPECC1L SPG11 SPG21 SPHK2 SPHKAP SPIC SPINK4 SPMIP9 SPOCK1 SPOUT1 SPR SPRR2D SPTBN4 SRA1 SREBF1 SRPRA SRR SRSF3 SSX2B ST13 ST20-MTHFS ST6GALNAC5 ST8SIA2 STAM2 STC1 STEAP4 STPG4 STX5 SUFU SUGCT SUGP2 SULT1A1 SULT1A4 SYCE1L SYP SYT3 TACR3 TADA3 TAF7 TAF9 TAL2 TAOK3 TARDBP TAS2R10 TBC1D26 TBC1D3F TBCA TBL1Y TBPL2 TCTN3 TEKT1 TEKT5 TESK2 TEX9 TFAP2C TFAP2D TGIF2LX THAP1 THRSP THTPA TICAM1 TIGD2 TJP1 TLCD5 TLK1 TLL2 TLX1 TM2D1 TM2D2 TM9SF1 TM9SF2 TMC7 TMCO2 TMCO4 TMED5 TMED7 TMEM132D TMEM147 TMEM151A TMEM167A TMEM178B TMEM182 TMEM204 TMEM233 TMEM238L TMEM245 TMEM266 TMEM271 TMEM38A TMEM50A TMEM62 TMEM64 TMEM87A TMEM95 TMEM9B TMF1 TMOD3 TMX4 TNFSF10 TNK1 TNNI3 TNNT1 TNPO1 TNPO3 TOM1L2 TOMM34 TP53 TP53I11 TPD52L1 TPMT TRAPPC8 TRIB1 TRIM41 TRIM43 TRIM49 TRIM49B TRIM49C TRIM55 TRIM60 TRNT1 TRPC4AP TRPM7 TRPM8 TSG101 TSHZ1 TSPAN1 TSPAN12 TSPAN16 TSPAN31 TSPAN8 TSR1 TTC19 TTC7B TTC8 TTL TUBA4B TUBB4A TUBGCP4 TUSC1 TUSC3 TVP23B TXN2 UBB UBE2R2 UBE2V1 UBE3A UBE3C UBQLN1 UBQLN3 UBTFL1 UBXN4 UGT2B11 UGT2B17 ULK2 UNC13A UNC50 UNC5A UNCX UPRT UQCC1 UQCRC1 UQCRC2 UQCRFS1 USE1 USP10 USP16 USP24 USP43 USP9Y UTS2B VAPA VDAC3 VIPR1 VPS13B VSIG10 VSX2 VWA5B2 WASF3 WBP2 WDR25 WDR55 WFDC12 WFDC5 WNT9A XIRP2 XKR8 XRCC6 YIF1B YWHAE ZC3H12A ZC3H15 ZDHHC13 ZFHX2 ZFP82 ZFX ZFYVE16 ZFYVE9 ZG16B ZMYND12 ZNF134 ZNF177 ZNF18 ZNF180 ZNF181 ZNF232 ZNF236 ZNF280D ZNF326 ZNF33B ZNF345 ZNF396 ZNF397 ZNF451 ZNF462 ZNF497 ZNF584 ZNF596 ZNF599 ZNF626 ZNF664-RFLNA ZNF727 ZNF763 ZNF770 ZNF792 ZNF837 ZP2 ZPLD1 ZRANB3 ZSCAN2
Column: JCMM-27-1947-s004.xlsx-gene_cluster-cluster7
Caption: package, with a total of 4005, 2925, and 102 yielded from each comparison (Data **S2**)  Data S2  Click here for additional data file

Genes (1275): A4GNT AAR2 ABCB4 ABCD1 ABCD4 ABI1 ACADS ACER3 ACIN1 ACTN4 ACTR10 ADAM28 ADAMTS17 ADAMTS18 ADAMTS6 ADAMTS7 ADAMTS8 ADAR ADGRD2 ADGRF3 ADGRF4 ADGRL2 ADH5 ADISSP AFG1L AGBL2 AGFG1 AGO3 AGO4 AGPS AHCYL1 AHNAK AHR AK9 AKAP6 AKAP8 AKR1C1 ALAS1 ALDOB ALDOC ALG11 ALKBH6 ALPK3 AMDHD2 ANAPC10 ANAPC2 ANAPC4 ANG ANGPTL8 ANKRD29 ANKRD31 ANKRD40 ANO1 ANP32E ANXA13 AP2A1 APBA1 API5 AQP8 ARB2A ARFGAP1 ARHGAP18 ARHGAP21 ARHGEF11 ARHGEF15 ARID4A ARL13A ARL6IP4 ASB5 ASB6 ASB9 ASCL3 ASCL5 ASF1A ASPH ASXL2 ATF7 ATF7IP ATF7IP2 ATG3 ATP10B ATP23 ATP2B3 ATP6V0A1 ATP8B2 ATP9A ATRAID AZIN2 B3GNT3 B3GNT5 B4GALT1 BABAM2 BANP BAZ2B BBX BCAS1 BCHE BCL7B BECN1 BFSP1 BGLAP BICRA BIRC2 BIRC7 BLCAP BMF BMP2K BMP3 BRD4 BRDT BRMS1L BRPF1 BTBD7 BUD13 C10orf67 C11orf98 C12orf43 C12orf71 C16orf96 C17orf113 C19orf12 C1GALT1 C1orf146 C1orf174 C2 C20orf141 C20orf203 C2orf66 C3orf38 C5orf34 C6orf58 C8G C9orf40 C9orf50 CA5B CABP7 CACNA1E CACNA1H CACNB2 CACNG4 CACNG5 CACTIN CADM3 CALHM5 CALML6 CALY CAMTA1 CAPN2 CAPS CAPS2 CAPZA2 CARMIL1 CARS2 CASKIN2 CASP2 CASP3 CASQ2 CBL CBLN3 CC2D1B CCDC12 CCDC122 CCDC17 CCDC28B CCDC60 CCDC81 CCDC9 CCL16 CCL17 CCL21 CCL22 CCN4 CCNB1IP1 CCR8 CD101 CD109 CD164 CD28 CD2BP2 CD44 CD47 CDC26 CDC27 CDC34 CDC37 CDC42 CDC42BPG CDC42EP1 CDC7 CDH11 CDH24 CDH5 CDH8 CDK10 CDK18 CDK2AP1 CDKAL1 CDKN1B CELF3 CENPC CEP164 CEP170 CEP295NL CEP57L1 CEP78 CEPT1 CETN3 CFAP46 CGGBP1 CHGB CHIC2 CHMP4B CHMP6 CHPF2 CHRNB2 CHST1 CHST13 CHSY3 CIART CIDEB CIMIP5 CIROP CLCNKB CLDN14 CLEC19A CLK4 CNGA4 CNIH3 COG4 COL2A1 COL4A2 COL5A1 COL8A2 COL9A3 COLGALT1 COMMD8 COMMD9 CPEB4 CPNE9 CPZ CREB5 CREBBP CRIPTO CRTAC1 CRYGN CSGALNACT2 CSPG4 CSRNP2 CST11 CTDSPL CTNNA3 CTNNB1 CTNNBL1 CTPS1 CTSK CTSO CTTNBP2 CUTC CWC22 CXorf38 CXorf58 CYP19A1 CYP2A6 CYP2C9 CYP4F8 DAB2 DAGLA DAND5 DAXX DBNL DCC DCDC2B DCLRE1B DCP2 DCUN1D4 DDIT4 DDX17 DDX23 DDX3Y DDX47 DDX5 DDX60 DEFB124 DEFB135 DESI2 DGCR6L DGKE DGKH DGKI DHRS12 DHRS2 DHX16 DHX35 DHX37 DHX40 DIPK1A DIPK2A DLC1 DLEU7 DLGAP4 DLL4 DLX6 DNAH1 DNAI2 DNAJC24 DNAJC27 DNALI1 DNM3 DOCK6 DOCK9 DOK5 DOK7 DPH3 DR1 DUS2 DUSP23 DUSP7 EDN1 EED EEIG1 EFCAB7 EFHC2 EFR3B EGLN3 EHMT2 EID2B EIF2AK2 ELAVL4 ELF3 ELMOD3 EMX2 ENAH ENDOU ENKD1 EPB41L3 EPGN EPHA1 EPHB2 EPHB4 EPOR ERF ESAM EVA1A EVL EWSR1 EXD3 EXOG F13A1 F2RL1 FAABTP FADS1 FADS3 FAM117A FAM131B FAM149A FAM161B FAM204A FAM20C FAM219A FAM228B FAM24B FAM43B FANCM FAR2 FARP2 FBXL2 FBXO10 FBXO34 FBXO41 FBXW12 FBXW7 FCN3 FERMT1 FFAR2 FGD6 FHIP1B FHOD1 FIBCD1 FJX1 FKBP14 FLT1 FLT4 FMN1 FMNL3 FN3KRP FOSL2 FOXC2 FOXO3 FOXP2 FREM3 FREY1 FRMD8 FSCN1 FSTL3 FTCD FZD1 GAB1 GABRR1 GAD1 GAGE10 GALK1 GALM GALNT10 GALNT15 GALNT8 GAN GAS7 GDPD3 GGA3 GGTLC2 GHRL GIN1 GJA3 GJA5 GKN2 GLA GLB1L3 GNG8 GNRH2 GOLGA6D GOLGA6L4 GOLGA8A GOPC GORAB GOSR1 GPALPP1 GPATCH8 GPC4 GPHA2 GPIHBP1 GPKOW GPN2 GPR135 GPR137B GPR20 GPRC5A GPRIN2 GPSM2 GRAMD4 GRIN2A GRIPAP1 GRK1 GRM2 GRM6 GRP GSDMA GTF3C5 GTPBP2 GXYLT2 H2BC11 H2BK1 HAND2 HAUS5 HAUS7 HCAR2 HCFC1R1 HDAC10 HDAC2 HDAC6 HDHD3 HEATR4 HEATR9 HECTD3 HELZ HELZ2 HENMT1 HEPACAM HERC5 HERPUD2 HEXIM1 HEY1 HHEX HIGD1B HIKESHI HIP1R HIPK1 HLA-DQA2 HLX HMGA2 HMGN5 HNF1B HNRNPUL2 HOMER3 HOXA11 HOXA6 HOXB3 HOXB4 HOXD1 HOXD3 HOXD4 HTATIP2 HTD2 HTN1 HTRA3 HYAL1 IDS IER5L IFI44 IFI44L IFI6 IFIH1 IFT20 IFT46 IGFL3 IGLL1 IKBKG IL17RE IL1A IL20RB IL6R INA ING2 INHBC INO80D INPP4A INPP5E INSC INSL3 INTS2 INTU INVS IP6K1 IPCEF1 IQCN IQSEC1 IRAK4 IRF3 IRX5 ITCH ITGA1 ITGA11 ITIH1 ITIH3 ITPR3 ITPRID2 ITPRIPL2 IVNS1ABP JMJD6 JPH3 KANSL1 KBTBD2 KBTBD6 KCNA6 KCNAB3 KCNK10 KCNK13 KCNK2 KCNQ3 KCTD4 KDM5A KEL KIAA1217 KIDINS220 KIF1A KIF26B KIF5A KLF10 KLF12 KLHDC2 KLHDC4 KLHL4 KPNA3 KRABD1 KRABD4 KRI1 KRT19 KRT35 KRT83 KRT86 L1TD1 LAMA3 LAMA5 LBX2 LCT LEFTY1 LGI1 LGI4 LHB LHFPL1 LHFPL7 LILRA2 LIME1 LIMK1 LINGO4 LIPJ LMBR1L LMF2 LMTK1 LNX1 LOC101929937 LOC102724200 LOC102724594 LPIN3 LRFN4 LRIG2 LRP5 LRRC10B LRRC31 LRRC4C LRRC55 LRRC70 LRRC75B LRRIQ4 LRRTM2 LSM6 LSMEM2 LTB4R LUC7L LYSMD3 LYST LYZ LZTS1 MAGEB17 MAGED2 MAGOH MALL MALRD1 MAN1A2 MANBAL MAP1S MAP3K11 MAP7D2 MAPK13 MAPKAP1 MAPKAPK2 MATN1 MAU2 MBD2 MBOAT4 MCL1 MCM3 MCM5 MCOLN1 MCOLN3 MDC1 MECP2 MED12 MED15 MED18 MED6 MEGF6 MEOX1 MFSD8 MGA MGAT4C MICA MICAL3 MIDN MIIP MKKS MKS1 MLLT10 MLXIP MMD MMEL1 MMS22L MNMIP1 MORN1 MORN3 MOSMO MPG MPV17L MPZ MROH6 MRPL23 MRPL28 MRPS18C MRPS31 MRPS5 MS4A3 MS4A4E MSANTD3 MSRB2 MT1E MT1HL1 MT1X MT2A MTA2 MTF2 MTHFSD MTNR1B MTR MTRF1 MTSS1 MTUS2 MUC13 MUS81 MUTYH MYCL MYH14 MYO15A MYO15B MYO16 MYOM3 N4BP2L2 NAA16 NAA40 NABP1 NAF1 NAGA NAGPA NANOGP8 NAP1L4 NAPRT NAT1 NAT14 NBEAL2 NBPF14 NBPF19 NCAPD2 NCMAP NDC80 NDFIP2 NDUFAF5 NEBL NEK6 NEK7 NELFB NEU1 NEURL1 NFKBIB NFYB NGDN NGFR NICOL1 NIM1K NMNAT3 NNMT NOAZFP NOL12 NOSIP NOTCH4 NOVA1 NOVA2 NPAS2 NPEPL1 NPFF NPTX2 NR1I2 NR4A1 NREP NRIP3 NRP1 NRP2 NSFL1C NT5DC1 NTMT2 NTRK2 NTS NUMB NUP54 NXF1 NXT1 OAS2 OAS3 OASL OGFOD3 OLFML2A OPRD1 OR10A6 OR1L8 OR2A1 OR2L13 OR2T11 OR52H1 OR56B1 OR5C1 OR7A5 OSBPL8 OSGEP OTOA OTUD4 OTUD5 OXCT2 OXNAD1 P3H1 PABIR3 PABPN1 PACSIN2 PALD1 PALM3 PANK2 PAPPA PARP10 PARP14 PATL1 PAX9 PAXBP1 PCBP1 PCBP3 PCDH7 PCDHB13 PCDHB15 PCDHGA8 PCDHGC5 PCGF6 PDGFD PDZD7 PEA15 PEDS1 PGAM4 PHACTR3 PHF24 PHF5A PHLDB2 PHOSPHO2-KLHL23 PHOX2A PIP4K2A PITPNB PKDREJ PKN2 PKN3 PLA2G2F PLCB1 PLCE1 PLCG1 PLCH1 PLD4 PLEKHA4 PLEKHG1 PLPP2 PLRG1 PLS1 PLVAP PLXDC1 PLXNB1 PLXNC1 PNLDC1 PNMA1 PNMA3 PNPLA1 POF1B POFUT4 POLD3 POLH POLR2J2 POU2F3 PPARD PPARG PPFIBP2 PPIAL4A PPP1R14D PPP1R1C PPP1R27 PPP1R3F PPP2R2B PPP6R1 PPT2 PPTC7 PRDX5 PRELID2 PREX2 PRG2 PRH1-TAS2R14 PRIMPOL PRKAB1 PRKCE PRKCG PRLHR PRLR PRMT8 PROCA1 PRPF38A PRPF38B PRR14 PRR5L PSME3IP1 PSRC1 PTBP2 PTCRA PTH2R PTP4A2 PTPRA PTPRB PTPRN PTPRS PTPRZ1 PTX3 PWWP3A PWWP3B PXDC1 PXDNL PXN PXT1 QPCT R3HCC1L RAB33B RAB35 RALGDS RALYL RANBP10 RAP2A RASA1 RASAL1 RASAL2 RASIP1 RB1 RBM17 RBM3 RBM33 RBM4B RBM5 RBP7 RDX RECQL RERG REV1 REXO1 RFPL3 RFXAP RGS4 RGS5 RGS7 RHBDD1 RHBDL2 RHEBL1 RHOC RHOF RHOXF1 RILPL1 RING1 RIOK2 RNASEH1 RNF145 RNF17 RNF217 RNF25 RNF31 ROCK2 ROGDI ROS1 RP2 RPH3A RPL39L RPP25 RPS6KA5 RRP8 RSBN1L RSPH4A RSPRY1 RTL9 RUNX1 RWDD1 S100A1 S100A7 S100B S100PBP SACK1A SACK1D SACS SAFB2 SAMTOR SANBR SAP25 SAP30BP SAR1A SART1 SAXO6 SBF1 SBNO1 SBSN SCAI SCARF2 SCLT1 SCML1 SCN11A SCNN1A SCNN1B SCNN1G SDC2 SEMA3B SEMA5B SEPTIN4 SERPINH1 SESTD1 SETMAR SF3A2 SF3B1 SFI1 SFN SFSWAP SFT2D2 SGCD SGIP1 SH2B1 SH2B2 SH2D5 SH3RF2 SHC1 SHE SHMT1 SHOC2 SIGLEC8 SIPA1L1 SIRT6 SIVA1 SKA2 SLC11A1 SLC13A5 SLC16A11 SLC16A13 SLC22A15 SLC22A2 SLC22A3 SLC35D3 SLC35G2 SLC38A7 SLC39A1 SLC52A3 SLC5A12 SLC5A3 SLC5A9 SLC60A2 SLC68A1 SLC6A1 SLC6A4 SLC6A6 SLC6A9 SLCO1B1 SLCO1B3 SLITRK3 SLURP2 SLX1B SMARCA5 SMARCB1 SMCO1 SMIM12 SMNDC1 SMTNL1 SNRNP200 SNRNP70 SNX10 SNX17 SNX30 SNX5 SON SORT1 SOX9 SP1 SP2 SP3 SP4 SP7 SPACA5B SPACA6 SPARC SPATA31H1 SPATA6L SPATC1 SPATS2L SPHK1 SPIN2B SPOCD1 SPSB1 SPSB3 SPSB4 SPTSSB SRCAP SRGAP2 SRGAP2B SRSF4 SSC5D SSNA1 ST6GALNAC3 STAG3 STBD1 STIMATE STK11IP STK24 STK38L STON1-GTF2A1L STRADA STX17 STX1A STX1B STXBP5L SUGT1 SULT1B1 SUPT20H SURF2 SUSD5 SVOP SYNCRIP SYNGR3 SYT2 SYT8 SYTL5 SZT2 TACR1 TADA2A TAF1C TAFA4 TAFA5 TAL1 TAS2R46 TBC1D10A TBC1D3E TBC1D9 TBCC TBX19 TBX2 TCAF2 TCEANC2 TCF7L2 TCHP TCP10L TEN1 TENM3 TENM4 TEPSIN TFAP2A TFDP1 TFEB TGDS TGIF2 TH THAP4 THAP7 THBS1 TIPE1 TJAP1 TJP2 TLE4 TLK2 TLL1 TLNRD1 TLR7 TMEFF1 TMEM100 TMEM106B TMEM107 TMEM109 TMEM123 TMEM132B TMEM171 TMEM178A TMEM200A TMEM203 TMEM216 TMEM222 TMEM255A TMEM272 TMEM39B TMEM63A TMEM74 TMEM91 TMOD2 TMOD4 TMPRSS13 TMSB10 TMUB2 TMX1 TNFAIP6 TNFRSF12A TNNI3K TNNT3 TNS3 TOP3B TP53AIP1 TPCN1 TPD52L2 TPH2 TPP1 TPP2 TPRG1 TRAF2 TRAF5 TRAF6 TRAK1 TRAK2 TRAM2 TRAPPC11 TRAPPC6B TRIB2 TRIM32 TRIM71 TRIM8 TRIP12 TRMT10B TRPC6 TSPAN11 TSPEAR TSPYL5 TTC16 TTC31 TTLL2 TTPAL TUBB2B TUBGCP6 TXLNA TYW1B TZMP1 UAP1L1 UBXN11 UCK1 UGP2 UROD USF1 USP15 USP34 USP35 USP4 USP9X VAMP4 VAMP8 VASH1 VDR VEGFD VGLL4 VIPAS39 VKORC1 VMP1 VPS16 VPS33A VSIG1 VTN VWA8 WASF2 WASHC2C WASHC3 WDR48 WDR76 WDR83 WLS WNK4 WNT16 WSB1 WT1 YAF2 YJU2 YME1L1 ZBED5 ZBTB40 ZBTB48 ZBTB8A ZC3H13 ZC3H7A ZCCHC3 ZDHHC18 ZDHHC19 ZDHHC8 ZFP69 ZFPM1 ZFYVE26 ZGLP1 ZGPAT ZIC4 ZIK1 ZNF101 ZNF135 ZNF169 ZNF202 ZNF22 ZNF235 ZNF267 ZNF280B ZNF34 ZNF430 ZNF45 ZNF500 ZNF521 ZNF540 ZNF555 ZNF608 ZNF629 ZNF688 ZNF713 ZNF765-ZNF761 ZNF785 ZNF827 ZNF830 ZNF860 ZNF879 ZSWIM4 ZSWIM8
Column: JCMM-27-1947-s004.xlsx-gene_cluster-cluster8
Caption: package, with a total of 4005, 2925, and 102 yielded from each comparison (Data **S2**)  Data S2  Click here for additional data file

Genes (1041): ABCA4 ABCD3 ABCG1 ABHD4 ABHD5 ACADVL ACER1 ACKR3 ACMSD ACOT13 ACOT7 ACTN3 ACTR1A ACTRT3 ACYP2 ADAM10 ADAMTS1 ADAMTSL3 ADAT1 ADGRB1 ADGRG1 ADGRG4 ADGRL1 AGBL1 AGBL3 AGGF1 AGL AGMAT AGPAT5 AHCYL2 AJM1 AKR1B10 AKR7A2 AKTIP ALDH3A2 ALDH5A1 ALKAL1 AMFR AMIGO1 AMN1 AMOTL1 ANGPTL4 ANKFY1 ANKRD18B ANKRD30B ANKRD9 ANKS1A ANP32B ANPEP ANXA3 AP1B1 AP1G1 AP3B1 AP3S2 APAF1 APBA2 APC APCDD1 APH1B APLP1 APOBEC2 APOL4 AQP3 AQP7 AQR ARC ARFGAP2 ARGLU1 ARHGAP19 ARHGAP29 ARHGAP44 ARHGEF12 ARHGEF7 ARIH1 ARK2N ARL13B ARL15 ARL2 ARL3 ARL6IP5 ARL8B ARMCX5 ARMCX5-GPRASP2 ARMCX6 ARMH3 ARNT2 ARPIN ARPP19 ASAH2 ASB7 ASIC1 ASTN2 ATAD1 ATE1 ATG13 ATMIN ATP10A ATP11C ATP4A ATP4B ATP5PB ATP6V0E1 ATP6V1E1 ATP8B1 ATP9B AVEN BACC1 BAHD1 BBIP1 BCAS4 BCL2 BCL2L14 BCL2L2 BCORL1 BCR BEGAIN BEND7 BET1L BEX5 BIVM BLOC1S2 BLOC1S6 BORCS5 BORCS7 BRD8 BTAF1 BTBD1 BTBD10 BTF3 C10orf143 C12orf57 C15orf40 C16orf78 C17orf107 C18orf21 C19orf25 C19orf85 C1QTNF9 C5orf58 C6orf47 C9orf85 CA4 CACNG8 CADPS CALB2 CALM3 CALML4 CALU CAMK2D CAMTA2 CARF CASP7 CBFA2T3 CBLN2 CBR4 CCDC185 CCDC25 CCDC28A CCNDBP1 CCNI CCNT2 CCNY CCPG1 CDAN1 CDC50A CDH12 CDK8 CDKN1A CENPV CERS5 CERT1 CES2 CES4A CFAP263 CGRRF1 CHCHD10 CHD2 CHMP1A CHMP2B CHMP5 CHPT1 CHRNB1 CHRNB4 CHST14 CIMIP1 CISD1 CITED1 CLDN20 CLEC4G CLMN CLYBL CMTR2 CNOT1 CNOT7 CNTNAP5 COG8 COL25A1 COL9A2 COMMD1 COMMD10 COPRS COPS4 COQ2 COQ9 COX10 COX6A2 COXFA4L3 CPE CPSF4L CREB3 CREBL2 CREM CRK CRTC1 CTCF CTDNEP1 CTDP1 CTDSPL2 CTR9 CTRB1 CUL4B CWH43 CXXC1 CYB561A3 CYB5D1 CYB5D2 CYP26C1 CYP2C8 CYP39A1 CYSTM1 DAPK1 DCHS2 DCTN6 DDHD2 DDR1 DDX28 DEFA6 DEFB132 DENND4A DHDDS DHDH DHRS1 DHRS4 DIMT1 DIS3L DLGAP1 DMAC1 DMAC2 DMTN DNAH2 DNAJB6 DNPEP DOCK3 DPF3 DPYS DRC4 DTWD1 DUSP22 DUT DVL2 DYM DYNC1I2 DZIP3 EAF2 ECE1 EFL1 EFR3A EID1 EIF3K EIF4G3 ELAC1 ELP5 ELP6 EML2 ENOX2 ENPP7 ENTPD2 EPB41L4A EPB42 EPHX1 EPHX2 ERBIN ERCC3 ERICH5 ETAA1 ETHE1 EXOC3L1 EXOC4 EXOC6B EXT2 F2 FAAH2 FADS6 FAM114A1 FAM120B FAM171A2 FAM181A FAM187B FAM209B FAM221B FAM43A FAM86B1 FAM8A1 FANCE FBLN7 FBXL17 FBXL5 FBXO16 FBXO47 FBXO6 FBXO8 FBXO9 FCER1A FCN2 FCRLB FCSK FDX2 FFAR1 FITM1 FKRP FLCN FLOT2 FMO1 FMO3 FNDC4 FNIP2 FOXO6 FRAT1 FSTL4 FXN FXR2 GABARAP GABARAPL2 GABBR1 GABRA5 GARIN4 GARNL3 GCNT2 GCSAM GEMIN4 GGN GGTLC3 GLIPR2 GLOD4 GLTPD2 GLUD2 GNG10 GNPDA1 GNS GP9 GPC3 GPR108 GPR146 GPR27 GRAMD1A GRIP1 GTF2A2 GTF2F1 GUF1 GULP1 GYG1 GYG2 HAVCR1 HBS1L HCCS HDAC1 HDAC11 HDDC2 HDGFL1 HEMK2 HERC2 HES2 HFE HIBCH HIF1AN HIGD2A HMOX1 HMSD HMX1 HPF1 HPGDS HRH3 HS6ST1 HSD17B12 HSH2D HSPA6 HSPB9 HTR3A IDH1 IDH3A IFNLR1 IFT52 IGF1 IGF1R IGSF22 IK IKBKB IL17RC IL18R1 IL27 ING3 INPP5A INPP5K INSM2 INTS10 IPO11 IPO5 ISCA1 ISOC1 ITPK1 IWS1 JMY KAT6B KATNA1 KATNBL1 KBTBD4 KCNB1 KCND3 KCNJ12 KCTD1 KCTD15 KDM3B KDM4C KDM6B KEAP1 KGD4 KHDRBS3 KHK KIAA0753 KIAA0930 KIAA1191 KIF13A KIF13B KIF1C KIZ KLC4 KLHDC10 KLHL15 KLHL41 KLHL9 KRT33A KXD1 KYAT1 L3MBTL2 LARP7 LATS1 LCE1C LCN15 LCP1 LDAH LDLRAP1 LETM2 LHPP LHX2 LIM2 LIMA1 LIMCH1 LIN7B LIPI LKAAEAR1 LMAN2L LMBRD1 LNP1 LOC101930434 LOC105373989 LOC105378148 LOC107985876 LPIN2 LRFN3 LRMDA LRRC27 LRRC37B LRRC53 LRRC57 LRTM2 LRTM3 LSAMP LYN LYPD3 LYPD6B MAB21L2 MAGEE1 MAN1C1 MAN2A1 MAN2A2 MAN2B2 MAP1LC3B2 MAP2K2 MAP3K5 MAPK1 MAPKAPK3 MARK4 MCIDAS MCPH1 MCTP2 MEAK7 MED11 MED7 MED9 MEIS3 MESD METTL16 MEX3C MFAP1 MGAM MGAM2 MGAT5 MIER3 MIF4GD MIS12 MLN MLYCD MMP24 MNT MOB4 MOCS1 MOCS2 MPP7 MPPED2 MRM3 MRPL39 MRPL54 MRPS18A MRPS27 MSANTD5 MSMB MSX1 MTCH1 MTCL1 MTERF4 MTFMT MTHFD1L MTMR7 MTRF1L MTX3 MUC1 MUL1 MXI1 MYBPH MYL12B MYLIP MYO18A MYO1C MYO5A MZT2A MZT2B NAE1 NAIP NBPF15 NBR1 NCBP3 NCOA1 NCOR1 NCR3LG1 NDEL1 NDST2 NDUFS4 NEIL1 NEK1 NEO1 NEURL4 NFIX NHEJ1 NIPA1 NLRX1 NMBR NOP9 NPAP1 NPAS1 NPR3 NSA2 NTNG1 NUB1 NUBP1 NUCB1 NUDT14 NUDT3 NUDT6 NUP188 NUP88 NUTM1 NXF2B NXF3 NYAP2 OAZ2 OCRL OCSTAMP OIT3 OPHN1 OR1I1 OR2AG2 OR2H2 OR51B4 OR56B4 OR5K2 OR7D2 ORMDL3 OSBPL1A OSBPL5 OTC OTOP3 OTUD7A OXA1L P2RX5 PAFAH1B1 PANX1 PARP16 PAX7 PCDHB10 PCDHGA6 PCDHGC4 PCMT1 PCYOX1 PDCL PDE6D PDHB PDZD2 PDZK1IP1 PELO PELP1 PEX11G PGBD5 PHF21B PHF23 PHF3 PHIP PHLDA2 PHLPP2 PHPT1 PIGS PIK3C2A PIK3C3 PINK1 PIP4P1 PIP4P2 PIR PITX2 PKM PKNOX2 PKP1 PLA2G5 PLA2G7 PLAAT1 PLCL1 PLCXD2 PLD2 PLEKHA3 PLEKHB2 PLEKHF2 PLIN3 PNPLA2 POLG POLK POLR2A POLR2E POLR2M POLR3D POMT1 POU1F1 POU6F1 PPIAL4C PPIAL4H PPID PPM1K PPP1R7 PPP1R8 PPP2R2A PPP3CB PPP4R1 PRH2 PRKACB PRKN PROX1 PRPF8 PRSS55 PSKH1 PSMB6 PSMD7 PSPC1 PSTK PTAR1 PTCD2 PTCH1 PTDSS2 PTGR1 PTN PTPA PTPN18 PTPN4 PTPRU PTTG1IP PVALB PYY QDPR QNG1 RAB14 RAB36 RAB3GAP1 RAB4B RAB5B RAB8B RAB9A RABAC1 RABEP1 RAD17 RAET1E RAET1G RAI14 RALB RAMAC RANGRF RASSF6 RBFA RBL2 RBM11 RBM23 RBMXL1 RBPJL RCCD1 RELCH RHEX RHOD RILP RIMBP3C RMC1 RMDN3 RNASEK RNF11 RNF138 RNF167 RNF19A RNF212 RNPEPL1 RPA1 RPS27L RPUSD4 RRAS2 RSL24D1 RTF1 RTN2 RTN4RL1 RUNDC3A RWDD2B RXFP1 RXRB SAMD1 SAMD13 SAMD8 SAP130 SAT2 SATB1 SC5D SCAMP5 SCARB1 SCLY SDHA SDHAF1 SEC11A SEC14L3 SEL1L2 SEL1L3 SELENOW SENP3 SEPTIN8 SERAC1 SERF1B SERPINB11 SETD9 SF3A1 SF3B3 SFTPD SGPP2 SGSM2 SH3GLB2 SHANK1 SHC2 SHPK SIGIRR SIK1 SIRT3 SKIC8 SKP1 SLC10A6 SLC11A2 SLC15A2 SLC16A14 SLC18A1 SLC20A2 SLC24A1 SLC25A11 SLC25A23 SLC29A4 SLC31A1 SLC35D1 SLC35D2 SLC35G5 SLC39A12 SLC43A2 SLC44A3 SLC45A4 SLC48A1 SLC71A2 SLCO5A1 SLX1A SMAD2 SMAD4 SMAD5 SMAP2 SMARCA2 SMC5 SMIM10L1 SMIM11 SMO SMPD1 SNAPC3 SNAPC5 SNTB2 SNX18 SNX2 SNX24 SOCS6 SPAG7 SPATA32 SPDYE9 SPMAP2 SPMIP1 SPPL2A SPRY3 SPRYD3 SPTLC1 SPTLC3 SRBD1 SREK1 SRP14 SRPK3 ST3GAL3 ST6GALNAC6 STAP2 STIM1 STMN3 STOML1 STX12 STX8 SUCLG1 SUCNR1 SULT2A1 SULT2B1 SUMF2 SURF6 SUSD4 SYF2 SYNRG SZRD1 TAB1 TAF13 TAF4B TAF9B TAFA1 TANGO6 TARM1 TARS3 TAS2R31 TAS2R43 TBC1D19 TBC1D21 TBC1D3C TBC1D3I TBC1D7 TBX1 TCERG1L TCF25 TDRD3 TEKT4 TENT4B TERF2 TERF2IP TEX13C THNSL2 THPO THSD8 TIFA TIMM21 TIMM22 TIRAP TJP3 TK2 TLCD3A TLN2 TLR5 TM4SF20 TMBIM1 TMC5 TMED1 TMEM102 TMEM127 TMEM140 TMEM141 TMEM14C TMEM167B TMEM179 TMEM185B TMEM191C TMEM198 TMEM220 TMEM231 TMEM242 TMEM50B TMEM53 TMEM59 TMEM63C TMEM86A TMPRSS7 TNFRSF11A TNKS TNKS2 TNPO2 TNRC6C TOPORS TOX4 TP73 TRAPPC1 TRAPPC13 TRAPPC4 TRARG1 TRERF1 TRIM16 TRIM39 TRIM50 TRIM63 TRIM7 TRPS1 TSBP1 TSLIG3B TSTD2 TTBK2 TTC12 TTI2 TUBB1 TUBGCP2 TUBGCP5 TXNDC15 TXNIP TXNL1 U2AF1 UBA3 UBAP1 UBE2A UBE2B UBE2D1 UBE2F UBE2L3 UBE2Q2 UBE3D UBL7 UBQLN2 UBR4 UFL1 UGGT1 ULK1 UMOD UNC119 UNC45A UPF3A UPF3B USP31 USP8 UTP4 UXS1 VAMP2 VASN VGLL3 VPS26C VPS33B VPS35L VPS37A VPS37D VPS39 VPS4A VPS4B VPS53 WDR11 WDR17 WDR19 WDR45 WDR49 WDR7 WDR73 WDR83OS WFDC13 WFS1 WNK1 WTIP WWP2 XPO7 XPR1 YIPF7 YWHAB ZBTB24 ZCCHC10 ZDBF2 ZDHHC1 ZDHHC14 ZDHHC2 ZDHHC4 ZER1 ZFAND6 ZFP91 ZFR ZHX2 ZHX3 ZMYND11 ZNF106 ZNF140 ZNF223 ZNF287 ZNF317 ZNF324 ZNF324B ZNF346 ZNF407 ZNF416 ZNF425 ZNF436 ZNF442 ZNF551 ZNF572 ZNF586 ZNF594 ZNF609 ZNF653 ZNF658 ZNF70 ZNF740 ZNF821 ZNFX1 ZSCAN12 ZSCAN31 ZSCAN5B ZSCAN5C ZSWIM5 ZSWIM7
Column: JCMM-27-1947-s004.xlsx-gene_cluster-cluster9
Caption: package, with a total of 4005, 2925, and 102 yielded from each comparison (Data **S2**)  Data S2  Click here for additional data file

Paper: PMC10339098 (part 4 of 5)
